Source: Rummagene, which extracts columns of genes from supplementary tables. Genes are given as human symbols even where the study used another organism, and not in the table's order.

Genes (29): SLC39A4 GPR20 FAM3D GPRC5A PYY BTC SEMA4G FAM3B F2RL1 RHBDL2 SLC13A2 CXADR FFAR4 GUCA2A SLC1A1 KLK3 DMBT1 SLC9A2 SLC12A8 SLC7A9 SCNN1B MEP1A EDNRB ILDR1 EDN2 CEACAM1 BMP3 RAB17 SDCBP2
Column: ar3372.nxml--Gene
Caption: profiling by genome-wide microarray analysis. Intriguingly, three members of the endothelin system - namely ET-**1**  Selected genes that are upregulated in dorsal root ganglia two days after induction of antigen-induced arthritis as determined by microarray analysisAQP4aAREGaBMP3BTCCEACAM1CLCA3CX3CL1aCXADRDMBT1EDN1aEDN2EDNRAaEDNRBFAM3BF2RL1FAM3DGPR20GPR120GPRC5AGUCA2AIL18aILDR1KLK1aKLK1B26KLK1B4KLK1B5KLK3MEP1APLA2G4FaPYYRAB17RHBDL2S100A14aSCNN1BSCTaSDCBP2SEMA4GSLC1A1SLC7A9SLC9A2SLC12A8SLC13A2SLC39A4SLC46A1a

Paper: PMC3218912
